Paper: PMC9909342
Source: Rummagene, which extracts columns of genes from supplementary tables. Genes are given as human symbols even where the study used another organism, and not in the table's order.

Column: DataSheet_1.xlsx-S-5-Unnamed_3
Caption: The clinical and pathological characteristics of the patients are shown in Table 1 and **Table S1**  Click here for additional data file
Genes (6): APC, BRAF, FBXW7, GNAS, KRAS, TP53

Column: DataSheet_1.xlsx-S-9-Unnamed_3; DataSheet_1.xlsx-S-10-Unnamed_4
Caption: The clinical and pathological characteristics of the patients are shown in Table 1 and **Table S1**  Click here for additional data file
Genes (10): APC, BRAF, EGFR, ERBB3, FBXW7, GNAS, KRAS, MTOR, PIK3CA, TP53
